Paper: PMC6139343
Source: Rummagene, which extracts columns of genes from supplementary tables. Genes are given as human symbols even where the study used another organism, and not in the table's order.

Column: Table_4.xlsx-Sheet1-Statistics_for_DHEA_effect_on_DNA_methylation
Caption: Supplementary Table **4**  Click here for additional data file
Genes (10): MAPK13 FASLG ALDH4A1 DHRS9 CSGALNACT1 DHRS4 ALDH3A1 IL4I1 ITGB2 ITGA6

Column: Table_5.xlsx-Sheet1-Unnamed_4
Caption: Supplementary Table **5**  Click here for additional data file
Genes (5): USP2 MAFK SUSD2 LTBP1 CTRB2
